Source: Rummagene, which extracts columns of genes from supplementary tables. Genes are given as human symbols even where the study used another organism, and not in the table's order.

Genes (101): ACTA1, ACTG1, ADNP, ANXA2, ARG1, ARID3A, ARID3B, AZGP1, BCOR, BLM, BLMH, BRCA2, BUD13, CASP14, CCT8, CDKN2AIP, CNN3, CSTA, CTSD, DCD, DCLRE1A, DDX5, DSC1, DSG1, DSP, EEF2, EXOSC10, FAM50A, GAPDH, GATAD2A, GATAD2B, GTF2I, GTF3C4, H2AC14, HCFC1, HELLS, HNRNPA1, HNRNPA2B1, HNRNPK, HNRNPM, HSP90AA1, HSP90AB1, HSPA1B, HSPA6, HSPA8, JUP, KPLCE, KRT6B, LCN1, MED23, MGA, NAB1, NCOR1, NFRKB, NONO, PARP1, PCBP1, PCNA, PGAM2, PIAS1, PIAS2, PIAS3, PIP, PRDX1, RAD54L2, RANBP2, RANGAP1, RESF1, RFC4, RNF220, RPA1, S100A7, S100A8, S100A9, SERPINB12, SERPINB3, SF3B1, SNW1, SUMO1, SUMO2, TCERG1, TDP2, TOP2A, TOP2B, TP53, TRIM24, TRIM28, TRIM33, TUBA1C, TUBB4B, TXN, UBA1, UBC, USP7, XAB2, YEATS2, ZBTB21, ZBTB33, ZMYM2, ZMYM4, ZNF451
Column: 41467_2021_26807_MOESM10_ESM.xlsx-P53_SUMO1_SUMO2_Ub-ID-Gene_Name
Caption: SUMO1-ID and SUMO2-ID by comparing them to their non-induced counterparts (Fig. 9b, Supplementary Data **7**)  Dataset 7

Genes (136): ACOX1, ACTB, ACTG1, AHNAK, ALDOA, ANXA1, ARG1, ARID3A, ARID3B, ATP5F1B, AZGP1, BAZ1B, BLMH, CALM3, CALML5, CANX, CASP14, CAT, CCT8, CDSN, COL1A2, CPS1, CSTA, CTSD, DCD, DNAH14, DSC1, DSG1, DSP, DSTN, EEF2, ENO1, EZR, FABP5, FASN, FLNA, GAPDH, GATAD2A, GATAD2B, GGCT, GSDMA, GSN, H4C1, HAL, HBB, HLCS, HNRNPA1, HNRNPA2B1, HNRNPC, HNRNPK, HNRNPU, HSP90AA1, HSP90AB1, HSP90B1, HSPA5, HSPA6, HSPA8, HSPA9, HSPB1, HSPD1, JUP, KPLCE, KRT18, KRT6B, LDHA, LGALS3, LGALS7, LRRC15, LYZ, MCCC1, MEF2D, MPO, MSN, MTA1, MTA2, MYH9, NCCRP1, NEB, NME1, NONO, NUCLEOLIN, PCBP1, PDIA6, PDLIM3, PFN1, PGK1, PIAS1, PIP, PKM, PKP1, PKP3, PLEC, PPIA, PPL, PRDX1, PRDX2, PRP4K, PRSS3, PSMA2, PSMA4, RACK1, RANGAP1, RPL14, RPL15, RPL23A, RPL5, RPL7, RPLP0, RPLP2, S100A8, S100A9, SALL1, SALL2, SBSN, SERBP1, SERPINB12, SERPINB3, SERPINB5, SFN, SLC25A5, SUMO1, SUMO2, SYNGR2, TGM1, TGM3, TLE3, TPI1, TRIM28, TUBB, TUBB4B, TUFM, TXN, VTN, XAB2, YWHAQ, YWHAZ
Column: 41467_2021_26807_MOESM8_ESM.xlsx-SALL1_SUMO-ID-Gene_name
Caption: as well as NuRD complex proteins GATAD2A/B, MTA1/2 and RBBP4/7 (Fig. 8c; Supplementary Data **5**)  Dataset 5

Genes (124): ACACA, ACTG1, ACTN1, ALDOA, ANXA1, ANXA2, ARG1, ATF7IP, AZGP1, BLM, BLMH, BPIFB1, CALML5, CAPN7, CASP14, CAT, CCDC102A, CCT8, CDA, CDSN, CPSF6, CSTA, CWF19L1, DCD, DDX5, DMBT1, DSC1, DSC3, DSG1, DSP, EMSY, ENO1, EXOSC9, FUS, GAPDH, GATAD2B, GTF2I, H2AC14, H3C15, H4C1, HNRNPK, HNRNPM, HSP90AB1, HSPA1A, HSPA5, HSPA6, HSPA8, HSPB1, IDH1, IFI16, IRF2BP2, ITPR1, JCHAIN, JUP, KPLCE, KPRP, LCN1, LDHA, LGALS7, LIN54, LMNA, LTF, LYZ, MAGED2, MCCC1, MCM3AP, MED23, MEF2D, MPO, MYH9, NAB1, NCCRP1, NELFE, NONO, NUDC, NUP50, OSBPL1A, PC, PCCA, PIAS1, PIAS2, PIAS3, PIAS4, PIGR, PIP, PKM, PKP1, PML, POF1B, PRDX1, PRDX2, PRSS3, PSMB6, RAD54L2, RANGAP1, RMI1, RPAP3, S100A7, S100A8, S100A9, SEMG1, SERPINB12, SERPINB3, SETX, SLX4, SNW1, SUGT1, SUMO1, SUMO2, SUMO3, TGM3, TPI1, TRIM22, TRIM24, TRIM28, TRIM33, UBA52, XAB2, YWHAZ, ZBED4, ZBTB21, ZBTB33, ZMYM2, ZNF280B
Column: 41467_2021_26807_MOESM4_ESM.xlsx-PML_SUMO-ID-Gene_name
Caption: Since PML NBs are known hubs of SUMO-dependent signaling**1**  Dataset 1

Genes (759): AAK1, ABCF3, ABLIM1, ACACA, ACIN1, ACTG1, ACTN1, ADAR, ADD3, ADNP, AFDN, AFF1, AFF4, AGFG1, AHCTF1, AHCY, AHCYL1, AHDC1, AHNAK, AHNAK2, AHSA1, AKAP13, ALMS1, ANKRD17, ANLN, ANXA1, ANXA2, AP3B1, AP3S1, APBB1, API5, ARFGAP1, ARFIP2, ARG1, ARK2N, ARNT, ATF1, ATF7IP, ATP5F1B, ATP6V1A, ATXN1L, ATXN7, ATXN7L1, AZGP1, BBX, BCL9, BCOR, BEGAIN, BHLHE40, BLM, BLMH, BRCA1, BRCA2, BRCC3, BRIP1, BTAF1, BUD13, C1orf198, C1orf35, CABIN1, CACUL1, CALB2, CALD1, CALML5, CAMSAP1, CAPRIN1, CASP14, CAST, CAT, CBX4, CCDC102A, CCDC174, CCDC50, CCNB1, CCNT1, CCT6A, CCT8, CCZ1, CD2AP, CDC37, CDC5L, CDC7, CDCA2, CDCA5, CDK1, CDK11A, CDK7, CDKN2AIP, CDSN, CDV3, CELF1, CEP131, CEP170, CEP85, CEP97, CFDP1, CFL1, CHAF1A, CHAMP1, CHD4, CHD6, CHD8, CHMP2B, CHMP4B, CIAPIN1, CKAP4, CLIC1, CLINT1, CMTR1, CNDP2, CNN2, CNN3, CNOT12, COG1, COPRS, CORO7, CPSF6, CPSF7, CREBBP, CROCC, CRTC3, CRYBG3, CSDE1, CSTA, CTSD, CTTN, CTTNBP2NL, CWC27, CWF19L2, DAXX, DBN1, DCD, DCLRE1A, DCP1A, DCTN2, DDX3X, DDX42, DDX5, DDX50, DFFA, DHX15, DHX16, DHX38, DHX9, DIS3, DNAAF2, DNAJC17, DNAJC9, DNM1L, DNTTIP2, DOCK7, DOT1L, DPYSL2, DPYSL3, DSC1, DSG1, DSP, DST, DTX3L, DYNC1LI2, ECT2, EDC3, EEF1D, EEF2, EEIG2, EFHD2, EIF2A, EIF3C, EIF3D, EIF3F, EIF3G, EIF4B, EIF4G1, EIF4G2, EIF5, ELF2, ELOA, EMD, EME1, EMSY, ENO1, EP400, EPB41L2, EPB41L3, EPC2, EPS15, EPS15L1, ERC2, ERCC3, ERCC6L, ESS2, EXOSC10, EXOSC9, EYA3, EZR, FAM50A, FAM76B, FHOD1, FIP1L1, FLNA, FLNC, FNBP1L, FOSL2, FOXK1, FOXM1, FUBP1, FUS, FXR1, G3BP1, G6PD, GAPDH, GATA4, GATAD2A, GATAD2B, GIGYF2, GLO1, GMEB2, GOLGA3, GPATCH1, GPATCH4, GPKOW, GPN1, GPRIN1, GSDME, GSPT1, GTF2A1, GTF2B, GTF2E1, GTF2E2, GTF2F2, GTF2H1, GTF3C4, GTSE1, H2AC14, H2BC13, H4C1, HBB, HBS1L, HCFC1, HDAC9, HDLBP, HDX, HELLS, HIPK1, HIRA, HMCES, HMMR, HNRNPA0, HNRNPA1, HNRNPA2B1, HNRNPA3, HNRNPH3, HNRNPK, HNRNPM, HNRNPR, HNRNPU, HNRNPUL1, HSF1, HSP90AB1, HSPA1B, HSPA4, HSPA6, HSPA8, HSPB1, HSPH1, ICE2, IFI16, IFT74, IGBP1, IGF2R, IK, ILF3, ILKAP, INTS12, INTS13, IPMK, IPO7, IRF2BP2, IRF2BPL, IST1, ITGB1, JMJD1C, JPT1, JUN, JUNB, JUND, JUP, KANSL3, KAT14, KDM3A, KDM3B, KHDC4, KIAA0586, KIAA1217, KIAA1671, KIF18A, KIF23, KIF2C, KIF5B, KLF10, KNL1, KPNA3, KPRP, KRT18, L3MBTL3, LARP1, LARP4, LAS1L, LASP1, LGALS7, LIG3, LIMA1, LIMCH1, LIN54, LMNA, LMO7, LPP, LRCH1, LRRC42, LRRFIP1, LSM14B, LUZP1, LYPLA2, LYZ, LZIC, LZTS3, MAGED1, MAGED2, MAML1, MAMLD1, MAP1A, MAP1B, MAP2, MAP4, MAP7D1, MASTL, MATR3, MAVS, MB21D2, MCAM, MCM10, MDC1, MED1, MED12, MED13, MED15, MED23, MED26, MED8, MEF2D, MEPCE, MEX3A, MGA, MIOS, MIS18A, MITF, MKI67, MLH1, MLLT10, MLLT6, MRE11, MRPS31, MSH3, MTDH, MTRR, MYBL2, MYH14, MYH9, MYO6, NAA50, NAA80, NAB1, NAB2, NACA, NACC1, NAP1L1, NAP1L4, NASP, NBN, NCAM1, NCAPG, NCOA1, NCOA2, NCOA3, NCOR1, NCOR2, NECTIN2, NEDD1, NELFA, NELFE, NF2, NFAT5, NFIB, NFIL3, NFKBIE, NFRKB, NIBAN2, NNMT, NONO, NOSIP, NPAT, NR2C1, NR2C2, NR3C1, NSRP1, NSUN2, NUCLEOLIN, NUDC, NUDT5, NUFIP2, NUMA1, NUMBL, NUP153, NUP214, NUP50, NUP62, NUP98, NXF1, OCRL, ORC2, OXSR1, PAK1, PAK2, PALLD, PALM2AKAP2, PAPOLG, PARG, PARP1, PARVA, PC, PCBP1, PCBP2, PCBP4, PCCA, PCNP, PDCD4, PDLIM4, PDLIM5, PDS5A, PDXDC1, PFN1, PHF21A, PHF3, PIAS1, PIAS2, PIAS3, PIAS4, PICALM, PIP, PKM, PKP1, PLEC, PLIN3, PLK1, PML, PMS1, POF1B, POLD3, POLDIP3, POLK, POLR2A, POP4, PPIL2, PPIL4, PPM1G, PPME1, PPP1CB, PPP1CC, PPP1R10, PPP1R13L, PPP1R2, PPP3CA, PPP4R3A, PPP4R3B, PPP6R3, PPWD1, PRCC, PRDX1, PRDX2, PRIM2, PRPF18, PRPF3, PRPF4, PRPF40A, PSMC3, PSMC5, PSMD2, PSME3, PSME3IP1, PTPN11, PTPN23, PUS7, PXN, QRICH1, QSER1, RAB11FIP5, RAB3IL1, RACGAP1, RAD54L2, RANBP2, RANGAP1, RBBP8, RBM10, RBM12, RBM14, RBM22, RBM25, RDX, RECQL, REPS1, RFC4, RFX5, RGPD3, RINT1, RMI1, RNF111, RNF121, RNF169, RNF20, RNF214, RNMT, RPA1, RPAP3, RPRD2, RPS6KA1, RPSA, RRBP1, RRM2, RSBN1, RSBN1L, RTF1, RTF2, RTN4, RTRAF, RUVBL1, RUVBL2, RXRA, S100A7, S100A8, S100A9, SAFB, SAFB2, SAMHD1, SAP30BP, SART1, SART3, SAV1, SBNO1, SCYL1, SDCBP, SDE2, SEC16A, SEC22B, SEC24B, SENP5, SENP6, SEPTIN2, SEPTIN7, SEPTIN9, SERBP1, SERPINB12, SERPINB3, SETDB1, SETX, SF1, SF3A1, SF3B1, SF3B2, SF3B3, SFPQ, SH3BP4, SH3PXD2B, SIMC1, SIX4, SLAIN2, SLC1A5, SLC3A2, SLC4A1AP, SLF2, SLTM, SLU7, SLX4, SLX4IP, SMAP1, SMARCAL1, SMARCE1, SMCHD1, SMG9, SMTN, SNAP29, SNRNP200, SNW1, SNX1, SNX2, SNX9, SON, SP100, SP2, SPAG9, SPART, SPATA2, SPATS2, SPDL1, SQSTM1, SRFBP1, SRP54, SRPRA, STAM, STAT1, STAT3, STAU1, STAU2, STEEP1, STK38, STRN, STX5, SUGP1, SUGP2, SUMO1, SUMO2, SUMO3, SUPT20H, SVIL, SWAP70, SYAP1, SYMPK, SYNCRIP, SYNJ2, SYNPO, SYNRG, TAB1, TACC2, TAF4, TAF6, TAF9, TAGLN, TAGLN2, TANC1, TARDBP, TARS1, TBC1D5, TBL3, TBX3, TCERG1, TCF12, TCF3, TCF7L1, TCOF1, TDP2, TENT4B, TET2, TFCP2, TFDP1, TFIP11, TGM1, TGM3, THUMPD3, TJP1, TLE1, TLE3, TLK1, TLK2, TLN1, TMF1, TMOD3, TMPO, TNRC6A, TNRC6B, TOM1, TOP3A, TOPORS, TOX2, TOX4, TP53BP1, TPD52L2, TPI1, TPX2, TRIM22, TRIM24, TRIM25, TRIM28, TRIM33, TRPS1, TUBA1A, TUBA1C, TUBA3C, TUBB, TXN, UBA1, UBA52, UBAP2, UBAP2L, UBN1, UBN2, UBP1, UIMC1, UPF1, USP10, USP48, USP5, USP7, VARS1, VCP, VIM, VPS37A, VWA5A, WAC, WAPL, WASHC2A, WASHC2C, WBP11, WDR36, WDR70, WNK1, WRNIP1, XAB2, XRCC5, XRCC6, YAP1, YEATS2, YTHDF2, YTHDF3, ZBED5, ZBTB1, ZBTB10, ZBTB33, ZBTB39, ZBTB5, ZC3H11A, ZC3H14, ZC3HAV1, ZFP91, ZFR, ZFYVE16, ZHX2, ZMYM1, ZMYM2, ZMYM5, ZNF106, ZNF148, ZNF185, ZNF207, ZNF217, ZNF280A, ZNF280B, ZNF280D, ZNF281, ZNF318, ZNF384, ZNF503, ZNF608, ZNF609, ZNF638, ZNF687, ZNHIT6, ZWINT, ZXDB, ZYX, ZZZ3
Column: 41467_2021_26807_MOESM6_ESM.xlsx-PML_TurboID-Gene_name
Caption: are membraneless structures thought to behave as phase-separated liquids and with high heterogeneity in composition**3**  Dataset 3

Paper: PMC8602451
